Source: Rummagene, which extracts columns of genes from supplementary tables. Genes are given as human symbols even where the study used another organism, and not in the table's order.

Genes (898): AAK1, ABCA1, ABCC4, ABHD17A, ABI3BP, ABLIM1, ACTB, ACTG1, ACTN1, ACTR3, ADAM19, ADAM28, ADGRE5, ADGRG1, ADISSP, ADK, AFF3, AHNAK, AHR, AIF1, AIM2, AKAP13, ALDH1A1, ALDH2, ALOX5, ANK3, ANKRD12, ANKRD33B, ANKRD44, ANP32B, ANTXR2, ANXA1, ANXA5, AOAH, AP2A2, APBA2, APMAP, APOC1, APOE, APP, AQP3, ARHGAP10, ARHGAP15, ARHGAP22, ARHGAP24, ARHGAP26, ARID1B, ARL4C, ARMH1, ARPC1B, ARPC2, ARPC3, ARPC5, ASAH1, ATG7, ATM, ATOX1, ATP5F1E, ATP5MG, ATP6V0A2, ATP8B4, ATXN1, AUTS2, B2M, BACC1, BACE2, BACH2, BANK1, BASP1, BBLN, BCAS4, BCL11A, BCL11B, BCL6, BCL7A, BIRC3, BLK, BLNK, BLVRA, BLVRB, BMP2K, BRI3, BST2, C12orf57, C12orf75, C1QA, C1QB, C1QC, C1R, C1S, C1orf54, CALD1, CALM1, CALM2, CAMK1D, CAMK2D, CAMK4, CASK, CCDC191, CCDC50, CCDC80, CCDC88A, CCL19, CCL4, CCL5, CCND3, CCR4, CCR6, CCR7, CCSER1, CD14, CD19, CD1C, CD2, CD22, CD24, CD247, CD248, CD27, CD28, CD34, CD37, CD38, CD3D, CD3E, CD3G, CD4, CD40, CD40LG, CD44, CD5, CD52, CD53, CD6, CD63, CD68, CD69, CD7, CD72, CD74, CD79A, CD79B, CD82, CD83, CD8A, CD8B, CD96, CD99, CDC42SE2, CDK14, CDKN1A, CDKN1C, CEBPD, CELF2, CERS6, CFD, CFL1, CFP, CHI3L2, CIITA, CKS2, CLEC3B, CLEC4C, CLEC9A, CLIC2, CLIC3, CLIC4, CMC1, COBLL1, COL19A1, COL1A1, COL1A2, COL3A1, COL6A1, COL6A2, COL6A3, CORO1B, COTL1, COX5A, CPA3, CPNE3, CPPED1, CPVL, CRIP1, CSF1R, CSF2RA, CSF2RB, CSF3R, CSGALNACT1, CST3, CST7, CTLA4, CTSB, CTSC, CTSD, CTSG, CTSH, CTSL, CTSS, CTSW, CTSZ, CUX2, CX3CR1, CXCR3, CXXC5, DAB2, DAPP1, DBI, DCLK1, DCN, DDIT4, DENND2D, DENND5B, DERL3, DLC1, DMXL2, DNAJB1, DNASE1L3, DOCK10, DOCK2, DOCK4, DOCK5, DPYD, DST, DUSP1, DUSP2, DUSP6, EBF1, EEF1A1, EFEMP1, EFHD2, EIF1, EIF2AK2, ELL2, ELL3, ELMO1, EML4, EMP3, EOMES, EPB41L3, EPHB1, EPSTI1, ERLEC1, ERN1, ETV3, ETV6, EVL, EZR, FBLN1, FBLN2, FBLN7, FBN1, FCER1G, FCER2, FCGR2B, FCGR3A, FCGRT, FCHSD2, FCN1, FCRL1, FCRL2, FCRL5, FCRL6, FCRLA, FER, FGFBP2, FGL2, FGR, FHIT, FKBP11, FKBP2, FLNA, FLT3, FLT3LG, FN1, FNDC3B, FOLR2, FOS, FOSB, FOXN3, FOXP1, FOXP3, FRMD4A, FRMD4B, FSCN1, FSTL1, FTH1, FTL, FXYD5, FXYD7, FYB1, FYN, GABARAP, GAPDH, GATA2, GATA3, GBP1, GBP2, GBP5, GDI2, GGA2, GIMAP4, GIMAP5, GIMAP7, GLCCI1, GNG5, GNG7, GNLY, GPR183, GPRIN3, GPX3, GPX4, GRAP2, GRN, GRSF1, GSN, GSTK1, GSTP1, GZMA, GZMB, GZMH, GZMK, GZMM, H2AZ1, H2AZ2, H3-3A, H3-3B, HCK, HCST, HDC, HDLBP, HERPUD1, HIP1, HIVEP2, HLA-A, HLA-B, HLA-C, HLA-DMA, HLA-DMB, HLA-DPA1, HLA-DPB1, HLA-DQA1, HLA-DQB1, HLA-DRA, HLA-DRB1, HLA-DRB5, HM13, HMCES, HMGA1, HMGB1, HMGB2, HMGN1, HMGN2, HOPX, HPGD, HPGDS, HSH2D, HSP90B1, HSPA5, HVCN1, ICA1, ICOS, ID2, IDO1, IFI16, IFI30, IFI44, IFI44L, IFI6, IFIT1, IFIT3, IFITM1, IFITM2, IFITM3, IGFBP5, IGFBP6, IGSF6, IKZF1, IKZF2, IKZF3, IL10RA, IL15, IL18R1, IL1R1, IL2RB, IL2RG, IL32, IL3RA, IL4I1, IL4R, IL6ST, IL7R, INPP4B, INPP5D, IQGAP2, IRAG2, IRF7, IRF8, ISG15, ISG20, ITGAX, ITGB1, ITGB2, ITK, ITM2A, ITM2B, ITM2C, ITPR1, JAK1, JAML, JAZF1, JCHAIN, JPT1, JUN, JUNB, KCNMA1, KDM2B, KHDRBS2, KIF2A, KIT, KLF12, KLF4, KLF6, KLRB1, KLRC1, KLRC2, KLRD1, KLRF1, KLRG1, KLRK1, LAD1, LAMA4, LAMP3, LAPTM5, LAT, LCK, LCP2, LDHB, LDLRAP1, LEF1, LEPROTL1, LGALS1, LGALS2, LGMN, LHFPL2, LHFPL6, LILRA4, LILRB2, LIME1, LIMS1, LITAF, LMAN1, LMNB1, LMO2, LMO4, LPP, LRMDA, LRP1, LRRC25, LRRC26, LRRK1, LSP1, LST1, LTA4H, LTB, LTBP4, LTC4S, LY6E, LY75, LY86, LYAR, LYN, LYST, LYZ, MACF1, MACROH2A1, MAF, MAFB, MAL, MAML2, MAN1A1, MARCKS, MARCKSL1, MATK, MBNL1, MCOLN1, MCTP1, MDFIC, MEF2B, MEF2C, MEIS2, MFAP4, MFAP5, MGAT5, MICAL3, MKI67, MLLT3, MMP2, MMP9, MNDA, MPEG1, MS4A1, MS4A2, MS4A6A, MS4A7, MT-CO1, MT2A, MTSS1, MX1, MX2, MYADM, MYBL1, MYBL2, MYDGF, MYL12A, MYL6, MYO1E, MYO1F, MZB1, NACA, NAIP, NCALD, NCAM1, NCCRP1, NCF1, NCF2, NCOA3, NDFIP1, NEGR1, NEIL1, NELL2, NFKBIA, NHERF1, NIBAN3, NKG7, NME2, NOSIP, NOVA1, NPC2, NRP2, NUB1, NUCB2, NUSAP1, OAS1, OAZ1, OSBPL10, OXNAD1, P2RX1, P4HB, PAK1, PARP1, PARP14, PARP15, PARP8, PASK, PAX5, PBXIP1, PCDH9, PCLAF, PCNX1, PCOLCE2, PDCD1, PDE3B, PDE7A, PDIA4, PDIA6, PECAM1, PFN1, PHACTR2, PIK3IP1, PILRA, PIM2, PITPNC1, PKM, PLAAT4, PLAC8, PLAC9, PLCB1, PLCG2, PLCL1, PLD4, PLEK, PLEKHA2, PLEKHG1, PLP2, PLPP5, PLTP, PLXDC2, PLXNC1, PNRC1, POU2AF1, PPIA, PPIB, PPP1CC, PPP1R14B, PPP1R16B, PPP2R5C, PPP3CA, PRDX1, PRDX4, PRF1, PRKCA, PRKCB, PRKCE, PRKCH, PRMT2, PRPSAP2, PSAP, PSD3, PSME2, PTCRA, PTGDR, PTGDS, PTGER4, PTMA, PTMS, PTPRC, PTPRE, PTPRS, PYCARD, PYHIN1, QKI, RAB27B, RAB31, RAB32, RABGAP1L, RALGPS2, RAN, RAP1B, RAPGEF5, RAPGEF6, RASSF4, RB1, RBM47, RBMS3, RCSD1, RELB, RERE, RFTN1, RGCC, RGL1, RGS10, RGS13, RHEX, RIPOR2, RNASE1, RNF130, RNF19A, RORA, RPL10, RPL11, RPL12, RPL13, RPL14, RPL18A, RPL19, RPL21, RPL22, RPL26, RPL29, RPL30, RPL32, RPL34, RPL35A, RPL36, RPL37, RPL39, RPL5, RPL6, RPN1, RPS12, RPS13, RPS14, RPS15A, RPS21, RPS24, RPS25, RPS27, RPS27A, RPS27L, RPS28, RPS3, RPS3A, RPS4X, RPS6KA4, RPS6KA5, RRBP1, RRM2, RSAD2, RTKN2, RTN1, RUBCNL, RUNX1, RUNX2, S100A10, S100A11, S100A4, S100A6, S100A8, S100A9, S1PR5, SAMD3, SAMD9L, SAMHD1, SAMSN1, SARAF, SAT1, SATB1, SCARA5, SCIMP, SDC1, SDF2L1, SEC11C, SEC14L1, SEC61B, SEL1L, SEL1L3, SELENOP, SELENOS, SELPLG, SEMA4D, SERF2, SERINC5, SERPINA1, SERPINF1, SERPING1, SESN3, SETBP1, SFMBT2, SH2D1A, SH2D1B, SH3BGRL3, SH3KBP1, SHFL, SHTN1, SIGLEC1, SIPA1L3, SIRPG, SKAP1, SLAMF7, SLC18A2, SLC22A23, SLC24A3, SLC25A5, SLC25A6, SLC40A1, SLC8A1, SLC9A9, SLCO2B1, SLCO5A1, SLFN5, SMIM14, SMPD3, SMYD3, SNX2, SNX29, SNX3, SOX4, SP100, SP110, SP140, SPARC, SPATS2, SPATS2L, SPCS2, SPCS3, SPI1, SPIB, SPINK2, SPOCK2, SPON2, SPRED1, SPRED2, SRGN, SSBP2, SSH2, SSR3, SSR4, ST3GAL6, ST8SIA1, STAM, STAT1, STK39, STMN1, STRBP, STX3, STX7, STXBP2, SULF2, SVIL, SWAP70, SYK, SYNE2, SYNGR2, SYPL1, SYVN1, TAGLN2, TBC1D22A, TBC1D4, TBC1D5, TBX21, TBXAS1, TC2N, TCF4, TCF7, TCF7L2, TCL1A, TENT5C, TESPA1, TEX9, TGFBI, TGFBR3, THEMIS, TIGIT, TIMD4, TIMP1, TIMP2, TIMP3, TKT, TLE5, TLR10, TMEM131, TMEM176A, TMEM176B, TMSB10, TMSB4X, TNFAIP2, TNFAIP3, TNFRSF13B, TNFRSF17, TNFRSF18, TNFRSF1B, TNFRSF4, TNIK, TNRC6B, TNS3, TNXB, TOX, TOX2, TPD52, TPI1, TPSAB1, TPSB2, TPT1, TRABD2A, TRAT1, TRIM22, TRIO, TSHZ2, TSPAN13, TSPAN33, TSPO, TTC38, TTC39C, TUBA1B, TUBA1C, TUBB, TXK, TXN, TXNDC11, TXNDC5, TYMP, TYMS, TYROBP, UBD, UBE2E2, UBE2J1, UBE2L6, UCP2, UGCG, UQCRH, USP6NL, UTRN, UVRAG, VAMP8, VAV3, VCAN, VIM, VOPP1, VPREB3, VWA5A, WDFY3, WDFY4, WNT5B, XAF1, XBP1, XCL1, XCL2, YBX3, ZAP70, ZBTB20, ZCCHC7, ZEB2, ZFAT, ZFP36L2, ZMIZ1, ZSWIM6, ZYX
Column: mmc2.xlsx-Table_S2_Top50DEG_by_cell_state-names

Paper: PMC12703867
